Paper: PMC4622941
Gene lists read by software from the paper's tables and supplementary files (Rummagene). Names were converted to human gene symbols, whatever the organism studied; row order is not kept.

Column: kepi-09-12-983379-s003.xlsx-Hypermethylated_DMRs_in_Pre-BI-Unnamed_6
Caption: Supplementary_Table_1.xlsx
Genes (2115): A1BG, AACS, AANAT, AAR2, ABCA7, ABCB9, ABCC6, ABHD16B, ABLIM2, ABR, ABRAXAS1, ABT1, ABTB1, ACADVL, ACAP3, ACE, ACHE, ACKR3, ACOT11, ACOT2, ACOT7, ACOX1, ACP7, ACR, ACSF3, ACSS1, ACTBL2, ACTL8, ACTR1B, ACTR3B, ACTRT2, ACVRL1, ADAM8, ADAMTS2, ADAMTSL4, ADAP1, ADARB2, ADGRA1, ADGRB1, ADGRD2, ADGRE3, ADGRG1, ADORA2A, ADORA3, ADRA2A, ADRA2C, ADSS1, AFAP1, AFG3L2, AGAP1, AGAP3, AGBL5, AGO2, AGPAT3, AGPAT4, AGXT, AHCTF1, AHDC1, AHRR, AIFM3, AIPL1, AJAP1, AJM1, AKAP12, AKAP8L, AKT1, ALDH16A1, ALG10, ALG10B, ALKAL2, ALKBH4, ALLC, ALOX12B, ALPK3, ALPP, ALYREF, AMH, AMIGO1, AMIGO3, AMN, AMPD2, AMZ1, ANGPT2, ANGPTL1, ANGPTL6, ANGPTL8, ANK1, ANKDD1A, ANKLE2, ANKMY1, ANKRD11, ANKRD13D, ANKRD23, ANKRD28, ANKRD33B, ANKRD39, ANKRD63, ANKRD9, ANO1, ANO3, ANO7, ANO8, ANO9, AP1G2, AP1M1, AP2A2, AP3D1, AP5B1, AP5Z1, APBA3, APC2, APLP1, APOBEC3C, APOL1, APRT, AQP1, AQP12A, AQP12B, AQP7, ARAP1, ARFGAP1, ARFGAP3, ARHGAP21, ARHGAP22, ARHGAP23, ARHGAP27, ARHGAP5, ARHGAP8, ARHGDIA, ARHGEF1, ARHGEF10, ARHGEF10L, ARHGEF16, ARHGEF17, ARHGEF18, ARHGEF4, ARHGEF7, ARID3A, ARID5A, ARIH1, ARL13B, ARL6IP4, ARPC3, ARPC5L, ARRDC2, ARRDC4, ARVCF, ASB10, ASCL2, ASH2L, ASPA, ASPDH, ASPHD1, ASPSCR1, ASS1, ATAD3A, ATAD3B, ATAD3C, ATG16L1, ATOH8, ATP11A, ATP12A, ATP2A3, ATP2C2, ATP5MF, ATP6V0A4, ATP9A, ATXN10, ATXN1L, ATXN7L3, AUTS2, AXIN1, B3GALT6, B3GNT8, B4GALNT4, BAIAP2, BAIAP3, BAK1, BANP, BAP1, BARHL1, BARX1, BCAT1, BCAT2, BCL2L13, BCL3, BCR, BDH1, BEGAIN, BEST2, BHLHA15, BID, BIN1, BIRC7, BLOC1S4, BMP7, BMPR2, BMS1, BNIP3, BOP1, BRD3, BRF2, BRI3, BRSK2, BSG, BST2, BTBD17, BTBD19, BTBD2, BUD23, C10orf105, C11orf16, C11orf68, C14orf180, C16orf82, C16orf90, C16orf95, C19orf25, C1QTNF1, C1QTNF12, C1QTNF8, C1QTNF9B, C1orf159, C2, C20orf144, C20orf203, C20orf96, C2CD2, C3orf22, C6orf132, C6orf136, C7orf33, C8orf58, CABP4, CABP7, CACFD1, CACNA1C, CACNA1H, CACNA1I, CACNA2D4, CACNB4, CACNG4, CACTIN, CAD, CADM4, CALML4, CALML5, CAMK1D, CAMK2B, CAMKK1, CAMSAP1, CANT1, CAP2, CAPN1, CARD11, CARD14, CARHSP1, CASC3, CASKIN1, CASKIN2, CASTOR1, CASZ1, CBARP, CBFA2T3, CBLC, CBS, CBX2, CBX4, CBX7, CC2D1A, CCAR1, CCAR2, CCDC102A, CCDC116, CCDC124, CCDC134, CCDC137, CCDC154, CCDC158, CCDC166, CCDC167, CCDC177, CCDC197, CCDC24, CCDC40, CCDC57, CCDC88B, CCDC88C, CCDC9, CCDC92, CCN1, CCND1, CCNJL, CCR1, CCR10, CCSAP, CD101, CD164, CD38, CD79B, CD82, CD83, CDC42BPB, CDC42EP4, CDCA4, CDCA5, CDH15, CDH23, CDH4, CDHR2, CDK2AP1, CDK5R1, CDON, CDS2, CEBPA, CEBPB, CEBPG, CELF2, CELF3, CELF5, CELSR3, CEP164, CERK, CES4A, CFAP100, CFAP119, CFAP410, CFAP74, CFAP92, CFD, CFL1, CGB5, CHADL, CHD5, CHGA, CHLSN, CHMP6, CHPF, CHRNA2, CHRNA4, CHST12, CHST14, CHST15, CHSY1, CIB3, CIC, CIDEA, CILP2, CIMAP1A, CIMAP1C, CIMAP1D, CIMIP1, CIMIP2A, CIRBP, CLASRP, CLCF1, CLCNKB, CLDN14, CLDN24, CLDN6, CLDN9, CLEC16A, CLEC2L, CLEC3B, CLIC3, CLPP, CLSTN1, CLTA, CLTCL1, CLUH, CMIP, CNDP1, CNDP2, CNNM4, CNOT12, CNOT3, CNOT8, CNTN2, CNTN5, COBL, COL18A1, COL20A1, COL23A1, COL4A1, COL5A1, COL6A1, COL6A2, COL6A3, COL7A1, COL8A2, COL9A2, COLEC11, COLGALT1, COMP, COPS8, COPS9, COQ7, COQ8A, CORO2A, CORO2B, COTL1, COX19, COX4I1, COX6B1, CPAP, CPEB3, CPEB4, CPLANE1, CPNE5, CPNE7, CPZ, CR1L, CRABP1, CRCP, CREBBP, CREG2, CRELD2, CRIP1, CRIP2, CRISPLD2, CRK, CRMP1, CRTC1, CRYAA, CRYBG2, CRYZL1, CSF1, CSF2RB, CSGALNACT2, CSNK1D, CSNK1E, CSNK1G2, CSRNP1, CST7, CSTB, CTBP1, CTBP2, CTDP1, CTDSP1, CTF1, CTNND1, CTRB1, CTRC, CTSB, CTSZ, CTXN1, CUL2, CUL7, CUX1, CXCL14, CXXC5, CYB5D2, CYBA, CYBC1, CYFIP1, CYP26B1, CYP2W1, CYP46A1, CYSRT1, CYTH2, CYTH4, D2HGDH, DAB2IP, DACT2, DAPK3, DAPL1, DAZAP1, DBH, DBNDD1, DBNDD2, DCAF4, DCAKD, DCST1, DCTD, DCUN1D2, DCXR, DDAH2, DDX17, DDX19B, DDX39A, DDX51, DEF8, DENND3, DENND4B, DENND5A, DGCR6, DGKD, DGKQ, DGKZ, DHCR24, DHCR7, DHRS7C, DHX30, DHX34, DHX37, DHX58, DIO3, DIP2C, DIPK1B, DIRAS1, DISP3, DIXDC1, DLK1, DLL3, DLX3, DMKN, DMPK, DNAH17, DNAJB6, DNASE1L2, DNMT3A, DOC2B, DOHH, DOK4, DOK5, DOK7, DOLPP1, DOT1L, DPEP1, DPF1, DPH7, DPP7, DPY19L1, DPY19L4, DPYSL4, DRD4, DSTN, DTNA, DTNB, DTX1, DUS3L, DUSP1, DUSP2, DUSP26, DUSP29, DUSP8, DVL1, DVL2, DYNC1H1, DYNC2I2, DZIP1, EBF3, EBI3, ECE1, ECEL1, EDF1, EDN2, EEF1A2, EEF1G, EEIG1, EFCAB6, EFEMP2, EFHD2, EFNA2, EGFL7, EGR1, EIF3D, EIF3G, EIF3M, EIF4A3, EIF5A, EIF5A2, EIF6, EIPR1, ELAVL1, ELFN1, ELFN2, ELN, ELP3, EME2, EML1, EMX1, ENDOG, ENGASE, ENO3, ENTR1, EPC2, EPHA2, EPHA7, EPHA8, EPHB2, EPHB3, EPHB4, EPHX3, EPN1, EPPK1, ERF, ERICH1, ERVFRD-1, ESM1, ESPL1, ESYT2, ETS1, ETS2, EVA1B, EVI5L, EVL, EXD3, EXOC3L1, EXOC3L4, EXOSC6, EXTL3, F10, F2RL3, F7, FAAP100, FAAP20, FADD, FAHD2A, FAM110A, FAM124B, FAM168B, FAM171A1, FAM174C, FAM178B, FAM193A, FAM20C, FAM219A, FAM229A, FAM53A, FAM53B, FAM78A, FAM81A, FAM89B, FANCA, FANCE, FBLN1, FBLN2, FBRSL1, FBXL12, FBXL14, FBXO17, FBXO31, FBXO44, FBXO46, FBXO7, FBXW12, FCGRT, FCN1, FCN3, FEM1A, FEM1B, FES, FEZ1, FGD2, FGF19, FGFBP1, FGFR2, FGFR3, FGFR4, FGFRL1, FIGNL2, FKBP4, FLI1, FLII, FLOT2, FLRT1, FLT3LG, FLT4, FLYWCH1, FLYWCH2, FNBP1, FOXC1, FOXF2, FOXJ1, FOXK1, FOXK2, FOXL1, FOXN4, FOXO3, FOXP1, FOXR1, FOXRED2, FREY1, FRMD8, FSCN1, FSD1, FSTL3, FURIN, FUT5, FUT6, FUT7, FXR1, FZD5, FZD9, FZR1, GAA, GABARAPL1, GADD45B, GAK, GAL, GALNS, GALNT11, GALNT9, GALR1, GAS2L1, GAS6, GAS7, GATA2, GATA5, GATAD2A, GATD3, GBA1, GBA3, GBX2, GCDH, GDF1, GDF10, GDPD3, GET1, GET4, GFAP, GFI1, GFPT2, GGN, GGT5, GGTLC1, GH1, GINS1, GINS2, GJA10, GJB6, GJC2, GJD3, GLI2, GLI4, GLIS2, GLMP, GLRX3, GLRX5, GLT1D1, GMPPB, GNA11, GNA12, GNA15, GNAS, GNAT1, GNB1L, GNB2, GNG4, GNGT2, GOLGA2, GOLGA3, GOLGA8B, GON7, GPBAR1, GPER1, GPR108, GPR137B, GPR146, GPR152, GPR17, GPR35, GPR68, GPRIN2, GPSM1, GPX4, GRAMD4, GRHL2, GRHPR, GRID1, GRID2IP, GRIN1, GRIN3B, GRK2, GRM4, GRM6, GRTP1, GSAP, GSC, GSC2, GSE1, GSTP1, GSTZ1, GTF2IRD1, GUK1, GXYLT2, GZMM, H1-8, HABP2, HABP4, HAGH, HAGHL, HAP1, HAS1, HBP1, HCLS1, HCN2, HDAC10, HDAC4, HELZ2, HES3, HES5, HEXD, HGFAC, HGS, HHEX, HIGD1A, HIP1R, HIPK2, HIPK4, HJV, HMBS, HMG20B, HNF4G, HNRNPC, HNRNPDL, HNRNPH1, HNRNPR, HOOK2, HOOK3, HOXA1, HOXA10, HOXA5, HOXB3, HOXB5, HOXB6, HOXB9, HPCAL1, HRAS, HRH3, HS3ST5, HS3ST6, HS6ST1, HSBP1L1, HSD11B2, HSPA4, HSPB1, HSPBP1, HSPG2, HTRA1, HTRA3, HUNK, HYAL2, ICMT, ICOSLG, ID1, ID2, IER5L, IFFO2, IFITM2, IFITM3, IFITM5, IGFALS, IGLL1, IGLL5, IL17C, IL17D, IL17REL, IL31, IL32, IL4R, IMPA2, IMPDH1, INAFM1, INF2, INHBB, INPP5A, INPP5B, INPP5D, INPP5E, INPPL1, INSIG1, INSR, INSYN2A, INTS1, INTS11, INTS5, IPO5, IPPK, IQCN, IQGAP3, IQSEC1, IRAK2, IRF2, IRF4, IRF7, IRF8, IRS1, IRS2, IRX1, IRX3, IRX4, ISG15, ISG20, ISYNA1, ITGAX, ITGB1BP1, ITGB3, ITGB4, ITIH3, ITIH4, ITM2C, ITPK1, ITPKB, IVD, JAG1, JAG2, JAKMIP1, JAKMIP3, JMJD8, JPH3, JSRP1, JUNB, KAT6B, KAZN, KBTBD11, KCNAB2, KCNC1, KCNF1, KCNG2, KCNJ12, KCNJ4, KCNK4, KCNK7, KCNK9, KCNMB1, KCNN1, KCNN3, KCNN4, KCNQ1, KCNQ2, KCNS2, KCNT1, KCTD1, KCTD11, KCTD15, KCTD7, KDELR2, KDM4A, KDM4B, KDM4C, KDM6B, KDM8, KHDRBS3, KIAA0930, KIAA1191, KIAA1614, KIDINS220, KIF17, KIF21B, KIF25, KIF26A, KIF3C, KIFC3, KLF13, KLF15, KLF16, KLF2, KLF6, KLHDC4, KLHL29, KLHL30, KLK8, KMT5A, KNDC1, KPTN, KREMEN2, KRT8, KSR1, KXD1, LAIR1, LAMA5, LAMC3, LANCL2, LATS2, LBH, LBX2, LCAT, LCK, LCN12, LCNL1, LCOR, LDB1, LDLRAD2, LDLRAD4, LDLRAP1, LENG9, LFNG, LGALS3BP, LGALS4, LGALS9, LHFPL2, LHFPL5, LHPP, LHX2, LHX3, LIAT1, LIF, LIMK1, LINGO3, LITAF, LLGL1, LMBR1, LMF1, LMF2, LMNA, LMO1, LMOD2, LONP1, LPAR2, LPIN1, LRCH4, LRCOL1, LRFN4, LRFN5, LRIT1, LRMDA, LRP5, LRRC14, LRRC15, LRRC26, LRRC27, LRRC30, LRRC3C, LRRC43, LRRC47, LRRC4B, LRRC58, LRRC75A, LRRFIP1, LRRFIP2, LRRK1, LRTM2, LSM14B, LSM3, LSM7, LSP1, LTBP2, LUC7L, LY6H, LYL1, LYNX1, LYPD1, LYPLA2, LYZL2, LZTS2, MACROD1, MAD1L1, MADCAM1, MAF, MAFA, MAFG, MAFK, MAMDC4, MAMSTR, MANEA, MAP1LC3A, MAP1LC3B, MAP2K2, MAP3K11, MAP3K7, MAP4K2, MAP6D1, MAPK11, MAPK15, MAPK7, MARF1, MARK4, MARVELD1, MAST3, MATK, MATN1, MAZ, MBD1, MBD6, MBP, MCF2L, MCM2, MCM5, MCPH1, MEAK7, MED10, MED27, MEF2C, MEGF6, MEIOC, MELTF, MEOX1, MERTK, METRNL, MEX3D, MGAT4B, MGMT, MGRN1, MIB2, MICAL2, MICALL2, MIDN, MKI67, MKNK2, MLF2, MLKL, MLLT1, MLST8, MLXIPL, MMAB, MMEL1, MMP17, MMP23B, MN1, MOB2, MOGAT3, MOK, MPG, MPND, MPP7, MRC2, MRI1, MRM2, MRNIP, MROH2B, MROH5, MRPL15, MRPL20, MRPL23, MRPL36, MRPL37, MRPS23, MS4A10, MSH6, MSI2, MST1R, MTA1, MTCL1, MTHFD1L, MTNR1A, MTURN, MUC2, MUC20, MUC4, MVB12B, MVK, MXD4, MXI1, MXRA7, MXRA8, MYADML2, MYBPC2, MYBPC3, MYBPHL, MYEOV, MYH9, MYL5, MYO15B, MYO18A, MYO1C, MYO7A, MYO9B, MYOF, MYOM2, MYOM3, MYRF, N4BP3, NACC2, NADK, NAIF1, NAP1L4, NAPA, NAPRT, NAV1, NAXD, NCAM1, NCAPG2, NCCRP1, NCOR2, NCS1, NDEL1, NDRG1, NDST1, NDUFA11, NDUFAF8, NDUFB10, NDUFB2, NDUFB7, NDUFS7, NECAB2, NEFH, NEIL1, NEK6, NEU4, NEURL2, NEURL4, NFAM1, NFATC1, NFATC2, NFATC4, NFIC, NHERF4, NKD1, NKD2, NKPD1, NKX2-3, NKX6-2, NLRC3, NME3, NOC4L, NOL4L, NOM1, NOTCH1, NOTCH3, NOTUM, NOXA1, NPEPL1, NPHS1, NPPB, NPR1, NPS, NPTX1, NR2C1, NR2F6, NR4A1, NR5A1, NRARP, NRROS, NSD1, NSD3, NSG1, NSG2, NSMCE3, NSMF, NT5C, NTN1, NTN5, NTNG2, NTSR1, NUBP2, NUDT1, NUDT14, NUDT16L1, NUDT18, NUP214, NXN, OAF, OAZ1, OBSCN, OCM, ODC1, ODF1, ODF4, OGFOD3, OGFR, OLIG1, OR1D5, OR2F2, ORM1, ORM2, OSBPL2, OSBPL5, OSGIN1, OSM, OVOL1, P2RX1, P2RY1, P4HB, PA2G4, PABPN1L, PACS2, PACSIN2, PADI4, PAFAH1B2, PALM, PANK4, PANX2, PAOX, PAPOLA, PAQR4, PAQR6, PARD6A, PARL, PARP12, PARP4, PARVB, PARVG, PAX5, PCARE, PCBD1, PCBP3, PCDH1, PCDHGA6, PCDHGB6, PCGF3, PCK1, PCMTD2, PCNX3, PCYT2, PDCD1, PDCD6, PDE4DIP, PDE9A, PDGFA, PDGFB, PDGFRL, PDIA6, PDLIM7, PDXDC1, PDXK, PDXP, PEAK3, PEMT, PEPD, PEX10, PEX11G, PEX14, PFDN6, PFKFB3, PFKL, PFKP, PFN3, PGBD5, PGS1, PHF19, PHF2, PHF21B, PHLDA2, PIAS4, PICK1, PID1, PIEZO1, PIGQ, PIGX, PIGZ, PIK3CB, PIK3R2, PIK3R5, PIK3R6, PIKFYVE, PILRA, PIM3, PIN1, PIP5K1C, PITPNA, PITPNM2, PITRM1, PKDCC, PKDREJ, PKMYT1, PLAUR, PLCB2, PLCD3, PLCH1, PLCL2, PLD4, PLEC, PLEKHF1, PLEKHG2, PLEKHG3, PLEKHG4B, PLEKHG6, PLEKHH3, PLXNA1, PLXND1, PMEPA1, PMFBP1, PNKD, PNKP, PNLIP, PNMA1, PODNL1, POFUT2, POLE, POLR2E, POLR2H, POLR3H, POM121L12, POMC, POMGNT1, POMK, POP7, POTEA, PPARGC1B, PPFIA3, PPIF, PPL, PPM1F, PPP1CB, PPP1R11, PPP1R12C, PPP1R15A, PPP1R16A, PPP1R26, PPP1R27, PPP1R37, PPP2R2C, PPP2R2D, PPP4R2, PPP6R3, PPTC7, PRAM1, PRCD, PRDM10, PRDM11, PRDM14, PRDM16, PRELID3A, PRELID3B, PREX1, PRKAG2, PRKAR1B, PRKCZ, PRLH, PRLHR, PRMT2, PRMT7, PRMT8, PROSER3, PRPF6, PRR16, PRR5-ARHGAP8, PRR5L, PRRC1, PRRC2C, PRSS38, PRSS8, PRXL2B, PSD, PSD3, PSMA7, PSMB1, PSMB10, PSMC3, PSMG3, PSTPIP1, PTBP1, PTDSS2, PTGDR2, PTGER1, PTGIS, PTGS1, PTH1R, PTH2R, PTK6, PTMA, PTMS, PTPRE, PTPRF, PTPRS, PTTG1IP, PUM3, PURG, PUS1, PWP1, PWP2, PWWP2B, PXDC1, PXDN, PXMP2, PYCR3, PYGB, PYGM, QRFP, QSOX2, QTGAL, QTRT1, R3HCC1, RAB11FIP3, RAB12, RAB33B, RAB3IL1, RAB40C, RAB4A, RAB6B, RABAC1, RABGAP1L, RABGEF1, RAC3, RAD18, RAD9A, RADIL, RAG2, RALGDS, RAMP1, RANBP3, RAP1GAP, RAP1GAP2, RAPGEF1, RARA, RASA3, RASD1, RASGEF1A, RASGEF1C, RASGRP4, RASSF6, RB1, RBBP8NL, RBFOX3, RBM14-RBM4, RBM19, RBM38, RBM8A, RBPJ, RCN3, RCOR1, REC8, REEP2, RELB, RETREG1, REXO1, RFFL, RFLNA, RFLNB, RFNG, RFX1, RGS10, RGS12, RGS3, RHBDF1, RHEB, RHOBTB2, RHOF, RIC8A, RIMBP2, RIOX1, RIPK3, RMND5B, RNF130, RNF166, RNF207, RNF212, RNF213, RNF216, RNF222, RNF224, RNF34, RNF44, ROBO2, ROPN1L, RPA1, RPL10A, RPL15, RPL17, RPL32, RPL8, RPN1, RPRM, RPS10, RPS11, RPS13, RPS14, RPS15, RPS21, RPS29, RPS6KA2, RPS6KA4, RPS6KC1, RPS6KL1, RPS9, RPTOR, RPUSD4, RRAGC, RRAS, RRBP1, RRP1B, RTKN, RTL10, RTN4, RTN4RL1, RUNX2, RUNX3, RXRA, RYR3, SACK1F, SACK1G, SALL3, SAMD1, SAMD11, SAMD14, SARDH, SART1, SBF1, SBNO2, SCAMP4, SCARA5, SCARF2, SCN1B, SCN2B, SCN4A, SCRIB, SCRN2, SCX, SDCBP2, SDHC, SDK1, SDK2, SDR39U1, SDS, SEC14L1, SEC16A, SEC23B, SECTM1, SEL1L3, SELENON, SELENOO, SEMA3B, SEMA3C, SEMA4B, SEMA4C, SEMA6B, SEMA6C, SERP2, SERPINB5, SERPINH1, SETD1B, SEZ6L2, SFMBT2, SGSM3, SGTA, SH2B1, SH2B2, SH2D6, SH2D7, SH3BP1, SH3BP2, SH3BP4, SH3GL1, SH3TC1, SHANK2, SHH, SHISAL1, SHKBP1, SIDT2, SIK1, SIPA1L3, SIRT2, SIVA1, SIX5, SKI, SLC11A1, SLC12A7, SLC15A1, SLC16A3, SLC16A8, SLC17A9, SLC19A1, SLC1A7, SLC20A2, SLC22A31, SLC23A1, SLC24A4, SLC25A1, SLC25A16, SLC25A37, SLC25A39, SLC25A42, SLC25A47, SLC26A1, SLC29A4, SLC2A1, SLC2A4RG, SLC2A5, SLC2A6, SLC37A1, SLC38A10, SLC38A12, SLC39A13, SLC39A3, SLC45A1, SLC45A4, SLC47A2, SLC48A1, SLC49A3, SLC5A2, SLC5A7, SLC61A1, SLC66A2, SLC67A1, SLC68A1, SLC6A18, SLC6A3, SLC6A6, SLC75A1, SLC7A5, SLC8A2, SLC9A1, SLC9D1, SLCO3A1, SLCO4A1, SLX9, SMAD3, SMAD6, SMAD7, SMAP1, SMIM1, SMIM24, SMIM35, SMOC2, SMPD1, SNAI1, SNAPC2, SNAPC4, SNAPIN, SNIP1, SNORC, SNRNP70, SNTG1, SNX17, SNX22, SNX25, SOBP, SOCS3, SORCS2, SOX1, SOX15, SOX18, SOX7, SOX8, SP6, SPACA7, SPAG6, SPATA31C1, SPATA33, SPDEF, SPHK2, SPMAP2, SPMIP7, SPNS2, SPNS3, SPOCK2, SPON2, SPPL2B, SPRY1, SPRY4, SPSB3, SPTBN2, SQSTM1, SRCIN1, SRF, SRSF12, SRXN1, SSBP3, SSBP4, SSH3, SSNA1, SSTR3, SSTR5, ST14, ST3GAL1, ST3GAL4, ST6GALNAC5, STAG1, STAT5A, STK11, STK16, STK24, STK32C, STOML2, STPG4, STRA6, STRN, STUM, SULT4A1, SUMO3, SUN1, SUN2, SUN5, SURF2, SURF6, SUSD2, SYNDIG1, SYNGR1, SYNGR3, SYNJ2, SYNPO, SYTL1, TACR1, TACR2, TAF1B, TAF4, TAF8, TAFA5, TAGAP, TAL1, TANC2, TAOK3, TARS1, TAS1R2, TBATA, TBC1D16, TBC1D22A, TBCB, TBL2, TBX1, TBX2, TCERG1L, TCF25, TCF3, TCF7, TCFL5, TDRD5, TDRP, TEAD2, TEAD3, TEAD4, TECPR1, TEDC1, TEDC2, TEKTIP1, TENT4B, TEPSIN, TERT, TESC, TESMIN, TEX14, TEX22, TEX29, TF, TFCP2L1, TFEB, TFF3, TGDS, TGFB1I1, TGM3, THAP3, THAP4, THBS2, THEM6, TIMM44, TIMP2, TK1, TLCD3A, TLE5, TLN2, TM2D3, TM6SF2, TMC4, TMC5, TMC6, TMEM102, TMEM107, TMEM120B, TMEM121, TMEM121B, TMEM129, TMEM130, TMEM132A, TMEM134, TMEM151A, TMEM161A, TMEM163, TMEM17, TMEM177, TMEM179, TMEM18, TMEM184A, TMEM200B, TMEM201, TMEM204, TMEM209, TMEM242, TMEM250, TMEM259, TMEM278, TMEM44, TMEM45B, TMEM52, TMEM53, TMEM54, TMEM59, TMEM88, TMEM92, TMOD3, TMPRSS15, TMPRSS6, TMPRSS9, TNFAIP2, TNFRSF18, TNFRSF4, TNFRSF6B, TNFRSF9, TNK2, TNNC1, TNNT3, TNRC18, TNS1, TNS3, TOB1, TOB2, TOLLIP, TOMM20L, TOMM6, TOP1MT, TOR1AIP1, TOR2A, TOR3A, TOR4A, TOX2, TP53I11, TP53I13, TP53INP1, TP73, TPCN2, TPD52L2, TPM4, TPO, TPPP, TPPP3, TPST1, TPTE, TRA2B, TRABD2B, TRAF2, TRAF5, TRAF7, TRAM2, TRAP1, TRAPPC11, TRAPPC2L, TRAPPC5, TRAPPC6A, TRAPPC9, TRIM11, TRIM17, TRIM25, TRIM29, TRIM31, TRIM47, TRIM58, TRIM65, TRIM7, TRIM8, TRIOBP, TRIP6, TRMT10B, TRMT2A, TRMT61A, TRPM2, TRPM4, TRPV4, TSC2, TSHZ1, TSKS, TSKU, TSNARE1, TSPAN17, TSPAN3, TSPAN32, TSPAN9, TSPO, TSSC4, TSSK6, TTC28, TTC34, TTC39A, TTC7B, TTLL2, TTYH1, TTYH3, TUBA1B, TUBA3E, TUBA8, TUBB2A, TUBB4A, TUBB4B, TUBB6, TUBGCP6, TWIST2, TXN2, TYMP, UACA, UBA52, UBAC1, UBALD1, UBALD2, UBAP1, UBASH3B, UBE2G2, UBE2QL1, UBE2R2, UBTF, UBXN2A, UBXN6, UCK1, ULBP3, ULK1, UNC13D, UNC93B1, UNCX, UNKL, UQCC4, UQCR11, UQCRFS1, URB2, UROC1, USF1, USF2, USP10, USP12, USP20, USP22, USP36, USP39, USP7, UTF1, UTS2R, UVSSA, VAMP3, VAPA, VASP, VAV2, VGLL4, VIPR2, VKORC1, VOPP1, VPS26A, VPS33B, VPS35L, VPS36, VPS37B, VPS37D, VPS4A, VRK1, VSIG2, VWF, WAPL, WDR1, WDR18, WDR27, WDR4, WDR45B, WDR5, WDR59, WDR81, WDTC1, WFIKKN1, WHRN, WIPI2, WIZ, WNK2, WNT3A, WNT7B, WRAP73, WT1, WWC1, XRCC3, XXYLT1, YBX2, YBX3, YJEFN3, YJU2, YJU2B, YKT6, YPEL3, YTHDF1, ZAP70, ZBED4, ZBP1, ZBTB16, ZBTB17, ZBTB4, ZBTB40, ZBTB46, ZBTB7A, ZC3H12A, ZC3H12D, ZC3H18, ZC3H3, ZC3H4, ZC3H7B, ZCCHC14, ZDHHC12, ZDHHC22, ZDHHC7, ZER1, ZFAND2A, ZFHX3, ZFP36L1, ZFP41, ZFTA, ZFYVE1, ZFYVE27, ZFYVE28, ZGLP1, ZKSCAN1, ZMIZ2, ZMYM4, ZNF213, ZNF217, ZNF251, ZNF273, ZNF274, ZNF276, ZNF32, ZNF331, ZNF354C, ZNF423, ZNF467, ZNF469, ZNF48, ZNF496, ZNF507, ZNF511, ZNF512B, ZNF516, ZNF554, ZNF598, ZNF628, ZNF646, ZNF696, ZNF703, ZNF707, ZNF750, ZNF777, ZNF787, ZNF813, ZNF839, ZNF98, ZNRF4, ZRANB1, ZSCAN1, ZSCAN5A, ZSCAN5B, ZSWIM4, ZSWIM8, ZYG11A, ZYX

Column: kepi-09-12-983379-s001.xlsx-Supplementary_Table_2-Unnamed_3
Caption: Supplementary_Tables_2and3.xlsx
Genes (28): ADGRL1, BMPR2, CARTPT, CCDC200, CD69, CREG1, CTNNA3, CWH43, DEGS1, FNDC3A, FRG2C, GATD3, GCNT1, IL32, LPGAT1, MCM3, MTIF3, NAA11, NDC80, NTMT1, RASGRP1, SOX4, SPATA31A7, SUCNR1, TEX44, TRAF1, ZC3H3, ZNF92

Column: kepi-09-12-983379-s001.xlsx-Supplementary_Table_2-Unnamed_4
Caption: Supplementary_Tables_2and3.xlsx
Genes (24): C5, DCUN1D4, DNAJC12, FAM117B, GK2, GPR39, GSDMD, ICOSLG, INTS7, KLRF1, LNX2, MAP1B, MLNR, PAQR8, PKN2, PRUNE2, PTMA, RASL11A, RCSD1, ROCK1, SNX9, SURF4, TPTE, ZSCAN10

Column: kepi-09-12-983379-s001.xlsx-Supplementary_Table_2-Unnamed_8
Caption: Supplementary_Tables_2and3.xlsx
Genes (72): ADAM19, ALG3, ANKRD44, ARHGEF18, ARRDC1, ATP10D, ATP5F1D, ATP6V0D1, BAZ1A, CEP63, CNOT11, COP1, CSTF2T, DLG2, DOCK10, DOT1L, DSE, DTX1, DUSP22, ERP44, FAM184A, GAB2, GRB2, HNRNPM, HPCAL1, KDM4B, KLHL27, LRP5, LRRC58, MAD1L1, MAP3K7, MAP4K4, NCK1, NFATC1, NLN, NUBP2, NUDT1, OR2W1, OTUD6B, PARN, PMF1, POLH, PPP3CA, PRDM11, PRTFDC1, PTP4A2, RALA, RALY, RASA3, RBM23, RBMS1, RESF1, RHBDF2, RIPOR2, RNF125, RNF168, SCIMP, SLC23A2, SLCO5A1, STARD7, STK17A, SURF4, TGFBR2, TLE4, TRIM24, TSPO, UBALD2, UBE2T, UNC45B, UTRN, VAV3, ZNF750

Column: kepi-09-12-983379-s001.xlsx-Supplementary_Table_2-Unnamed_9
Caption: Supplementary_Tables_2and3.xlsx
Genes (62): AGRP, ARL4D, BFAR, BGLAP, C15orf61, CALHM6, CDC16, COA1, CORIN, CTDP1, CYGB, ECE2, ENKUR, EPM2A, ERBIN, FSTL1, GADL1, GTPBP2, IGFALS, IL20RB, INVS, KHDRBS1, KY, LRRC69, MAST2, MIDN, MRM2, NARS2, ODC1, OR2W1, PAPPA2, PEX11G, PLEKHJ1, PPP1R12B, PPP6R3, PRAM1, PRDM14, PRMT5, PTPRS, QRICH2, QTGAL, RABEP1, RASAL1, RNF138, SF3B1, SLC25A24, SLC35G3, SMCO1, SNX10, SNX9, SOX30, STKLD1, SVOPL, SYT13, TBC1D32, TLE1, TMEM126B, TMEM230, TP53TG5, TTLL12, USP14, ZFAND4

Column: kepi-09-12-983379-s001.xlsx-Supplementary_Table_3-Unnamed_3
Caption: Supplementary_Tables_2and3.xlsx
Genes (42): ABLIM2, BID, BLM, BMI1, C1orf159, CCDC167, CCDC57, CEP192, CIDEA, CIPC, CREBBP, CRELD2, CRIP2, DAZL, EIF4EBP1, FAAP100, FAM120A, GATD3, GGA1, HHEX, HOOK2, HSPA1B, HTR5A, IGLL5, KLF16, MAPRE1, MAU2, MKNK2, MSL1, PEAK3, PLCB2, PTH2R, PTK2, RAC2, REEP2, RPS13, RPS9, SLC45A4, SLC47A2, SMOC2, TBL2, YTHDF1

Column: kepi-09-12-983379-s001.xlsx-Supplementary_Table_3-Unnamed_4
Caption: Supplementary_Tables_2and3.xlsx
Genes (45): ABHD17A, ADCY9, ALDH3A1, APOBEC3C, ASH2L, BIRC7, CASC3, CCDC9B, CD69, CRIP1, CYTH4, DENND3, EGFL7, EGR1, EXOC6, FURIN, GATAD2A, GSE1, ICOSLG, INF2, INPP5A, INSIG1, JUNB, LDLRAD4, LILRB3, LINGO3, MICAL3, MLXIPL, MOB3A, NPLOC4, PDE6D, PHF2, PIK3C2A, PIM3, PLCL2, RSPH14, SH3BP1, SH3TC1, SIK1, SLC16A3, SPAG6, SUN5, THBS2, TUBB6, ZDHHC22

Column: kepi-09-12-983379-s001.xlsx-Supplementary_Table_3-Unnamed_8
Caption: Supplementary_Tables_2and3.xlsx
Genes (145): ABI3, ACSS1, AFG3L2, AGO2, ANGPTL6, ARMC7, ATP5MF, ATXN7L3, AXIN1, BANP, CCDC88B, CCDC88C, CD81, CD82, CDCA4, CDHR2, CLEC16A, COQ7, COTL1, CSNK1D, CTBP1, CTNND1, DCAF12, DCUN1D2, DCXR, DPY19L4, DTNB, EEIG1, EFHD2, FAAP20, FAM110A, FAM78A, FBXO31, FLYWCH2, FMNL1, FOXK1, FOXK2, FOXP1, GADD45B, GAK, GET1, GNA12, GNAS, GNPTG, GRK2, GSE1, GUK1, HCLS1, HPCAL1, IL4R, INPP5A, INPP5D, INTS1, IQCE, ITGB2, KCNAB2, KIAA1191, KLF16, KLF6, LDB3, LPIN1, LSM14B, MAPK7, MAZ, MBP, MEF2C, MKNK2, MLST8, MRPL20, MSH6, MTARC2, MYH9, MYO9B, NBEAL2, NEIL1, NFATC1, NFATC2, NOL4L, NOTCH1, NPHP4, NRROS, PARVB, PIKFYVE, PLEC, POLR1A, POLR2H, PPP1R37, PRCD, PREX1, PRKAG2, PTTG1IP, RAB12, RALGDS, RANBP3, RAP1GAP2, RASA3, RB1, RBM38, RBM39, RCOR3, RGS10, RHEB, RIPK3, RNF166, RNF44, RPTOR, RUNX3, SBNO2, SDCCAG8, SEPTIN10, SEPTIN9, SETD1B, SH3BP2, SH3GL1, SH3TC1, SIPA1L3, SKI, SLC12A7, SLC25A39, SLC2A6, SLC38A10, SNAPC2, SPON2, SSH3, STK11, SYNJ2, TAF4, TMC6, TMEM204, TMEM250, TMEM59, TPCN2, TRAPPC10, TRAPPC6A, TRIM25, TTC7A, UNC13D, USF2, VAV2, VPS26A, WDR1, ZBTB4, ZBTB7A, ZNF354C, ZNF787

Column: kepi-09-12-983379-s001.xlsx-Supplementary_Table_3-Unnamed_9
Caption: Supplementary_Tables_2and3.xlsx
Genes (147): ABHD17A, ABLIM2, ACSS1, ADAMTS2, AKT3, ANKRD13D, ANKRD65, AP5Z1, ARFGEF2, ARL10, ASXL2, ATG16L1, ATP9A, BCL2L14, BLOC1S3, BMI1, BRD3, BRICD5, CARD11, CBARP, CCDC74A, CD7, CDC16, CDHR2, CDT1, CEP19, CHAF1A, CHD5, CHMP6, COIL, COL5A1, CRAMP1, CTCFL, CTDP1, CTRC, CTU2, CTXN1, DIRAS1, DNAAF5, DPF1, DTNB, FBXO11, FBXO24, FBXO40, FLYWCH1, GALNTL5, GALR1, GBGT1, GJC2, GJD2, GNS, GOLGB1, GPR132, GPR146, GPRIN1, GRK2, GRN, HAMP, HPD, HTRA3, IL21R, INPP5A, INTS8, ITGB2, ITPRIPL2, KCNAB2, KLHL36, LCA5L, LHX3, LPAR6, LSM14B, MAFK, MAP1LC3B, MAPK7, MEF2C, MFAP4, MOAP1, MOB3A, MORN1, MRM2, MRPL28, MTARC1, MTCL1, MYMK, NAIF1, NELFCD, NFATC4, NKPD1, NKX6-2, NOL4L, NT5C, ODC1, OR1D5, OR9Q1, PARP10, PARVG, PHOSPHO1, PLPP7, POLD4, PPAN-P2RY11, PPP4R3A, PRCD, PRELID3A, PRKAG2, PRRT2, PSMA7, PTCD3, PTH2R, PTK2, PWP2, REEP2, RFNG, RFX2, RNF166, SCARB1, SKI, SLC35G6, SLC7A1, SLC9D1, SMOC2, SOCS1, SPG7, STK11, STPG4, SUPV3L1, SYF2, TCEANC2, THPO, TIAL1, TMC8, TMEM175, TRAF5, TSPAN18, TSSC4, TTYH3, TXN2, UBAP1, UBTF, UNKL, USE1, VSX1, WBP2, WDR45B, ZBTB7A, ZNF444, ZNF518B, ZNF789

Column: kepi-09-12-983379.nxml--Gene
Caption: VAV3, GRB2, PPP3CA, and NFATC1 lost methylation during the transition from pro-B to pre-B-cells (**Table 2**)  Differentially methylated enhancer target genes involved in leukocyte activation and BCR signaling pathwayVAV3PPP3CAGRB2NFATC1LILRB3CD81KLF6EGR1FOXP1
Genes (9): CD81, EGR1, FOXP1, GRB2, KLF6, LILRB3, NFATC1, PPP3CA, VAV3
